Paper: PMC4380107 (part 1 of 3)
Gene lists read by software from the paper's tables and supplementary files (Rummagene). Names were converted to human gene symbols, whatever the organism studied; row order is not kept.

Column: 13059_2015_605_MOESM1_ESM.xlsx-5-hmC_Narrow-Broad_summary-Unnamed_3
Genes (2087): PER1, POLR1E, ABCF3, RPS6KA4, ARF5, PLEKHF1, POGLUT3, PSORS1C2, SPACDR, SRMS, CFAP100, DYNC1LI2, GHITM, DND1, SOD1, MYBPH, SLC22A3, CTSO, FAM20B, PROCA1, TMEM52, GPR176, PDZK1IP1, VKORC1, METTL3, COL24A1, LRRC36, SET, TMCO4, STEAP3, DYNC1LI1, DSCC1, ANKRD35, ART4, HMGCL, PLAAT5, FKRP, UNC45A, SELENBP1, SCGB2B2, ZNF556, TCP11, SIGLEC15, TREML2, LACC1, ESCO1, GSDMD, NGLY1, SECISBP2L, BPIFB4, TSPYL5, NEFM, ZBP1, SLC13A3, RAB1A, EEF1AKMT1, PAK1, SSTR3, SPOCK2, PLEKHN1, HNMT, OR9Q1, STEAP2, TIMP3, TROAP, S100P, B3GNT7, CLSTN1, TRIL, FSTL3, CNTD1, GIPC2, NEK11, TEX14, POLR3D, ANKRD23, BFAR, DTX3L, ZNF777, MRPS14, RAB42, ARL4A, SERPINF1, ANKRD33, NIPSNAP2, STPG4, TNFRSF4, ZDHHC20, DDIT4L, KRCC1, FAAH, FAM8A1, PCDHGC4, TDRD10, TRIM6, KIF17, HYAL1, ITIH4, KCNAB3, ITM2B, ZSCAN31, PARP14, FGFR3, GPR62, NOLC1, LGALS3BP, AP5S1, ZNF669, TMC8, KHSRP, RPS8, GOLGA7, MZT2B, KLHL24, IL10RA, TMEM37, GPRIN2, RUVBL1, ULBP3, AMIGO3, FKBP4, CSNK1A1L, SCNN1G, SYNDIG1, PABPN1, NRROS, PARP1, GDF15, DEDD2, NTRK1, RELB, LIAT1, CDH3, NOP2, RASL11B, FCHSD1, TMEM45A, PPCS, SRPK3, SLC9B2, PGGT1B, GSTO1, RAB5IF, CACNA2D4, PLAAT4, IER3, RPS6KL1, INSC, PRPF3, PPP1R36, REP15, YBX2, ZNF574, CYREN, PXMP4, HEMK2, FUOM, TRPM7, EFHC2, ZNF44, FMR1, TMEM209, CDC42BPG, CD164L2, TONSL, SFT2D3, FCER1G, APOBEC3F, VANGL2, TOMM40L, COX8C, NFYB, MARVELD3, INPP1, PHAF1, DHX37, FRMPD1, CCL26, GJC2, CAV3, TBC1D12, TXNDC11, NPR2, KIT, TAMALIN, SPECC1, DLK2, KIFC1, HHIPL1, DRC4, B4GALT2, CLDN1, LY6G6C, P2RY2, SLAMF8, LYPD4, HPS1, IFI30, HYPK, TRIM14, PRR22, POU5F1, JMJD8, SERPINF2, ALDH3A1, PCBP4, IL1R1, SHANK1, RAB38, PLEKHF2, CORO1A, SACK1E, USP39, SDAD1, MYOM2, CFAP58, PSMB5, FAM241A, VXN, RAMAC, ADI1, SERPINH1, HOMER2, EFCAB13, HPS4, ATXN7L2, ANKAR, NUDC, MATR3, PDIA3, PLA2G4C, GSDMB, TMEM185B, ZNF773, EID3, GPATCH4, FHIP2A, KYAT3, TMEM184A, MAP2K1, SGCA, BAGE4, TRMT10B, ACY3, CD74, FKBP9, NOL9, NRN1L, STON1-GTF2A1L, HSPB7, HERPUD1, JRK, ZBED1, CPEB4, MAT2B, RSPH1, SPTBN5, CCNDBP1, CIMIP5, DSG2, RIBC2, BTN2A2, CDKL2, PLPP7, EMILIN3, OPLAH, AP1S1, ACOT4, NRBP2, APOC1, TBL2, CRYAA, PTGIR, SERPINB1, ADAM32, HCAR1, TSSK3, MELK, SNX32, TNF, FAM193B, FBXL5, ALS2CL, SACK1D, LAG3, NMRAL1, CAPN12, KLHL31, CHD8, S100A4, CHTOP, SLC26A2, MORF4L1, WHR1, ZNF239, PDCD1, ARHGAP33, ZNF300, MS4A10, MT1M, RAE1, BCL9L, DCP1B, IL20RA, C1QL1, MTIF2, ZNF512, QRICH2, HAUS4, CCR10, LGI1, GPR148, CTBS, NXNL2, RUFY4, EXOSC9, LRRC55, TNFSF9, ARL4C, DCUN1D1, NRIP3, CDIPT, SERHL2, CKLF, CYBA, IRAK3, ACAT1, CCNE1, HGFAC, CYP20A1, PYGO1, MIEF1, CCDC134, TAF8, SNAPC1, SLC13A4, ME1, KAT2A, PRELID2, KIAA2013, STBD1, SUSD2, ALLC, A1BG, CATSPERG, PBX4, LACTB, TTLL3, ZCCHC3, CATSPERT, TMEM268, KHDC4, SALL4, EPHX3, NMNAT2, ZBTB18, MACROD2, COPZ2, NECAB2, SHROOM1, PIDD1, MOGAT2, GRB14, BRSK1, FRZB, CTXN3, KRT7, HELZ2, PRR21, VAMP8, CKB, MYEOV, AQP3, GCHFR, RASSF1, USP28, MGAT4B, FUCA2, FBXW4, DCAF4, ZNF296, ZBTB48, SLC43A3, LRRC73, DIRAS1, NIFK, CRACR2B, MFNG, MST1R, AVPR1B, ERRFI1, AMDHD2, LGALS3, XRCC2, OCIAD2, LY6K, GNPNAT1, MMP15, PRKAG3, CLDN15, NHP2, TMEM64, PLEKHB1, ZNF619, KCNN4, ANKRD9, CC2D1B, HMGCLL1, TBC1D20, SLC25A44, TMEM119, TMPRSS13, HOXA5, CCN6, HSD3B7, MTFP1, ACER3, RXFP4, CORO6, TMEM86A, TMEM158, RPAP1, ZNF593, L1TD1, IFT27, CYP7B1, SH2D4A, SLC25A24, CWC25, ERAP1, ALDOA, UBXN4, PLD3, TOMM20, NDFIP1, YOD1, ZFHX4, AK1, CYTH2, SMAD9, ZNF396, ZNF764, FOXS1, RPL27A, DNM3, ZNF71, DQX1, SSR1, AGPAT2, PRSS33, PRDX1, IPO8, LIF, PNCK, RCVRN, DPP7, MSH4, NAXE, S100A10, IL27RA, PAPPA, ZNF264, CSRNP1, ZFAND4, CPLANE1, RBM43, MB, RBCK1, IL17RA, RALGAPB, BLVRA, CMTM2, KIF2A, CHAC1, CASP2, CDK14, NMD3, AGPAT1, ANLN, ABHD12B, SLC35B4, UCN2, RNF212, ZMYND10, PODN, KHNYN, NNAT, DPT, RPA2, AP1M2, SPATA32, DYRK1B, CHST10, PDP2, IDS, ZNF518B, AMPH, PPP1R15A, TBC1D15, SLC6A12, ZNF628, HOXD10, SEC63, SLC25A6, ZNF22, EVPL, ZNF513, CLDN7, KGD4, LGALS4, HSF4, DHX9, G0S2, SLC2A14, SHOX2, GAB3, OSGIN2, EML2, AP2M1, FUT3, USP8, CFAP20DC, HTR2A, C1RL, DUS3L, DORIP1, ELAC1, ZFP90, PRELID3A, TNFSF13, TCIM, CIMAP1B, HPS6, MORN4, ITGAV, OXT, GPR135, LAMB3, PLAC9, KLK14, BTBD6, LY6E, PIM3, CCR6, PHF20L1, LMLN, TIGD3, SLC16A8, AHCY, CAV2, EXOSC6, CARD14, CELF3, MEAF6, LBX2, TMEM95, CALML4, PIWIL2, CDH5, MEI1, PLK1, AUNIP, NHEJ1, PADI2, DEXI, ALDH3B1, NANOS1, UBE2J1, STK3, FABP5, TMEM33, EVC2, SLC9B1, GALNT12, PEAK3, PAQR8, ACRBP, PNPLA1, NQO1, REST, CA13, AKR1A1, PPP1R2, TMEM88, NRDE2, ASIC3, ZFP36, PEDS1-UBE2V1, HSPBP1, VCP, OTOF, BEX3, LRRC59, DCDC2B, CARD9, DEK, ZNF518A, LMAN2, MFSD1, ENTREP3, KLHL22, ZNF114, HBS1L, ERI1, UBE2L6, IDNK, CIMAP1C, PEG10, HAPLN4, TMEM125, CST3, DCTPP1, KCNK7, TMBIM1, AADACL4, ERLIN2, TRH, THUMPD1, HMCES, NICN1, NDUFS2, C1QL4, CLCC1, SLC25A20, CLIP3, PCOLCE, CTF1, RASGRF2, TIMP1, TCEA2, WHRN, AGK, MCHR1, COPS9, ETNK1, TGIF1, MAGEF1, NAP1L5, PPP1R18, PSTPIP2, PCMT1, USP1, COL1A2, CASD1, BIN2, RPL31, BCL10, DCAF8, LY75, H1-1, MTARC1, EIF2AK4, BCL7B, ARAP3, OBSL1, PRTN3, NPPA, RPLP1, TMEM177, ACOT2, TEX12, MAGOH, SAAL1, TM7SF2, HSD11B1L, BBC3, BBLN, B3GALT6, TMA16, ALDH7A1, HOXD12, MANEAL, DPEP2, IHO1, SENP7, ACBD3, MYL3, ARID3C, MCM5, FXYD7, GIMAP8, TAC4, MRPL15, ZNF507, DNASE1L2, MT1E, CPT1B, BDKRB1, TRIB3, CPA1, CTXN1, HUS1B, MIOS, PCDH12, LCN2, C17orf58, OLA1, TGFB3, CASP7, DNAJA4, CFAP44, IKZF4, XKR8, FBXO27, MSRB2, COL8A2, KLHL38, NKPD1, FAM180A, BACH2, SLC48A1, USE1, FAIM2, SGIP1, HPSE2, TRMT61A, CRYBB1, FGF11, C1QTNF1, C2orf68, PLBD1, FAM24B, GP1BA, CDC25B, PREB, MT2A, EIF5A2, DNAJA2, NEXN, ISLR, SERPING1, ANGPTL7, PRNP, SLC2A10, RNFT1, SCMH1, MIXL1, RWDD2B, CRACR2A, GIPC1, NIT2, ZNF692, DENND1B, PDE3B, TGIF2, HOXD11, KLHDC7B, GMFB, PSPN, SMPDL3A, EZH1, CD93, EPHA1, TMEM39A, ULK3, PNMA8A, EMC10, THPO, CKMT2, BOLA3, COL9A2, SLFNL1, CHCHD10, TJP2, RAB27A, ZNF514, RILP, PTMS, CASP4, ANKMY1, PRSS23, LPXN, RTN2, ZNF74, RPN1, TLNRD1, GDF11, BABAM1, CLIC6, CASC3, PEBP1, LYSMD2, SOD3, CCDC117, BTG2, F10, RPS26, FER1L5, CUL9, PGA3, NFKBID, KRT8, ERICH6, GLT8D1, LUC7L, TRIP4, FAM89A, KCNJ14, CRYAB, VPS18, GPATCH1, FGF20, DDX17, CCDC8, ATP2A1, ANGPTL4, KCNF1, TMEM82, SETD9, RPL11, PHETA2, ATP6V0A2, MGP, FDX1, CHRNE, PLPP2, BNIP3L, XRCC1, AFAP1L1, RPF1, TOB1, ANPEP, MATN3, SPA17, SERP2, MYOZ3, SLC30A4, HSF5, CLDN20, MIGA1, CIMIP6, GZMM, BEND7, PINK1, SPOPL, MEGF11, PCMTD2, RAD50, LYNX1, TGFB1I1, ZNHIT6, HAUS6, HMHB1, UHMK1, CA11, PHLDA3, CLCNKA, TP53I11, TRIP6, SOX30, RAB41, IQCN, RSBN1, TNFRSF10A, CYP27A1, SDHC, PPM1M, PUS7, TCTN3, NHLRC4, C14orf93, THSD1, CLN6, NOC2L, OAZ2, NGF, FHIP2B, QPCT, ZNF146, DCBLD1, TUBG2, SLC25A16, IFITM2, ELMO3, NDUFA3, HSPA6, FAM174C, AIF1L, TMEM14C, LGALSL, SAXO4, DOK4, SLC25A30, SLC38A5, POLE2, KCTD14, MASP1, HERC6, PLD6, LIME1, ANAPC4, ANKRD26, CXCL12, TYROBP, RALGAPA2, YPEL3, PAK6, ASPHD2, DNHD1, FUT4, ADAMTS13, SLC22A15, GSDME, FSD1L, PTH2, RAMP3, ACKR1, ZDHHC11, NFE2L3, HOXA2, SLC4A3, SPRED3, SOWAHA, PGF, GUCA1B, SYPL1, RPUSD3, PLOD1, TOMM20L, LRRC4, HRC, SCAMP5, TIPIN, AHRR, PROX1, ANK3, MRPL23, CIDEB, MMP14, DNPH1, ANKLE1, GLTPD2, RHBDF1, IFFO1, EMP3, TES, CALHM6, LPCAT2, RNF175, ZNF341, HSPB8, KASH5, PSD4, RTP4, UBALD1, IL17RB, CD226, DLEU7, ADPGK, TTLL13, KLHL42, BTBD1, SLC44A4, FANCI, SPIRE1, S100A5, HOXD9, BHMT2, EBI3, PLEKHG5, IL20, RCN1, ZNF569, TM6SF2, SPATA25, SSTR4, GPR17, NANP, SELENOS, FEM1C, SOAT2, DDAH2, TMEM171, PISD, TIGD2, PFDN5, RGS17, MAPT, TSSK6, CYP4F12, EXOC6, AMPD2, RNF138, CIART, SNX16, NIPSNAP3B, JPH4, DEGS1, APOB, ST6GALNAC4, LRFN4, GPC2, SLC7A8, SOCS7, RHPN1, CD68, SLA, EPB41, MSRB1, ACOT1, FXYD1, COX7A1, LAYN, ETNK2, AARSD1, SKP1, CLK4, NDUFA12, KLHDC7A, UBXN10, NAGLU, NUP210L, NRTN, C15orf40, TMEM61, ANKRD54, HOXB6, EIF3G, APOL1, ENO3, DENND10, RAD23A, GK5, ICMT, TMEM204, TMED1, RNASE7, FXYD2, EXOC7, SPO11, IGFBP6, FAM169A, ZNF707, PPP1R9A, CLDND2, NCKAP5, LRP4, CCT4, MFSD2A, ZP3, BTN2A1, SYCP2, CHAD, AK5, CENPW, C22orf15, ZFYVE27, LTC4S, HOXA7, KLHDC1, CHCHD5, IGSF3, NAAA, TMEM92, NUDT14, STPG2, ADCY1, HSPB3, CCL13, AMPD3, TESK2, GJD3, CPD, NYAP1, MEAK7, GNG8, RNF112, MAP10, DRD4, PRLH, DYRK2, SLC25A3, PKMYT1, RAB4A, NCKIPSD, ST7, CCS, CCDC83, FAM167B, TBX4, APOD, AIP, VWA7, CGAS, ATAT1, SLFN13, BLMH, ZNF594, SCARB2, KRT20, KIF1C, CYB561D2, TTC4, NGDN, MCCD1, FBP1, PNLDC1, DDR1, CD151, NT5C3B, PCTP, TSPOAP1, HR, DYNC2I2, SRSF7, VKORC1L1, REEP2, PKDREJ, PLEKHG7, CRLF3, ANGEL1, E4F1, SOX15, AKR7A3, ZNF358, SLC15A3, S100A2, HGF, BEST4, ATF5, LAT2, CMTR2, RNF103, SEZ6L2, FLVCR2, HSPG2, ORAI1, MRPS24, RPS7, NEK4, NUS1, CHRNA1, FRG1, EDN2, HVCN1, SMPD3, FAM131B, UPB1, KRTAP10-12, DLEC1, SMIM11, YJEFN3, PTPN7, HMBS, MKS1, MADD, FN3KRP, ERICH5, ZNF16, ABHD8, PKP3, FKBP7, AKT3, EPHA3, ACTMAP, TRANK1, POLD1, GPR4, ANAPC16, CARNS1, MRPS21, SLC35F6, AUH, PDCL, CDC42EP1, FABP3, ZXDA, ZNF428, RORC, PHYHD1, NEU4, ADNP2, XYLT2, NCBP3, GPR27, ZNF627, LNPEP, ZBTB43, SLC38A7, GTF2A1, SEMA3G, ENHO, CFAP251, STX11, ZC3H7A, SCARF1, TMEM150C, BRICD5, OVCA2, OPN4, CBR3, EXOSC10, MIS18BP1, FAM221A, ARMH3, SPG11, EPS8L1, ALG6, FUCA1, HTRA4, KRT80, ECH1, SLC39A10, CHST5, HRCT1, FAM50B, BRCA2, TRA2B, FIP1L1, ANXA5, OR7G3, MMP2, RNF114, TRIM47, SLC2A13, LEFTY1, HOXD13, PDSS2, MAP7D2, SELL, FGF22, ACTN2, EAPP, TNNC1, ZNF32, APOBEC3D, TMEM216, NCF4, ALKBH7, FAM162B, RPL13, CDHR5, CMYA5, NODAL, NUP133, NOM1, NHLRC1, CD4, CENPV, ARPP19, PCDHGC5, MAP6D1, SLC67A1, HCLS1, RRP1B, TMEM86B, RNF32, FOXRED2, FKBP5, CALHM2, WNT16, ANKFN1, GPBAR1, CCDC116, NAPEPLD, DDO, CYTL1, AIRE, BAG2, AFG1L, ZNF232, CD38, OGFRL1, TRAM1, LRRC71, RBM28, DPH6, NIPAL3, FOXH1, PDE8B, AKR7L, LRRC37B, TEKT2, PTP4A3, TPRA1, SUMF1, DNAJB12, TMEM144, SPRY3, TXNDC5, RNASE1, ATXN7L3, SLC25A18, WNT10A, ATP6V0B, CCND3, NEIL1, RNF113B, TMEM154, AKR1E2, TEX19, ZAP70, RAB32, BGLAP, WDTC1, ATP6V0A1, ARHGAP29, NT5DC2, GNS, NDUFB2, LTBR, TAF5, PTK6, TAOK3, WNK1, PDGFD, GDNF, TRAF1, TNXB, IP6K3, TNFAIP8, JHY, GPX7, DENND6B, GPS2, DMTN, PTER, MBD1, DAB2, SERPINA1, SPPL2A, DDX50, NAPG, KIF5A, HRAS, REPIN1, KEAP1, CD2BP2, RBL2, TRIM62, CERS5, ADGRG1, SLC6A16, DSC2, SRP9, RGS11, MAPK1IP1L, TAOK2, AHR, LIM2, EDNRA, CLIC3, SAT2, SUMO2, KRT18, RPP38, WDR59, UACA, NOD2, GSTP1, NGFR, ULK2, POU6F1, RNF13, TNFRSF11B, MELTF, HABP4, PLPPR2, LEKR1, TMEM220, BMS1, DMKN, TBC1D32, GAL, MYDGF, NLGN2, ADAM8, ZNF558, DLK1, CDC42EP5, HPD, ENSA, SKAP1, TRIM45, FBL, PIAS2, ATP6AP1, GNRH2, XKR9, PPAN, GCLM, NRSN2, NLK, GRSF1, GSG1, DALRD3, BSCL2, CEBPB, DHX40, TMEM135, GTF3C3, CCDC50, HEXB, CDK5RAP3, ZCCHC10, USP19, ST6GALNAC6, CHI3L1, PPP1R1B, MICAL2, SNX4, TRA2A, ANKRD2, SAR1A, HACD3, COCH, DNAJB1, UPF2, LEFTY2, ATP1A4, ZNF580, HOXB4, HAS1, ANGPT2, TAP2, GCC1, IRAK1BP1, TATDN2, GATM, RHBDD2, NLRX1, DCTN4, MTHFD2, CERS2, PRMT6, C2CD4A, IKBKG, ADRA1B, MYH6, THNSL2, RINL, TPM1, AMN, SLC25A51, PKHD1L1, MCMDC2, PAPSS2, TRIM59, SHCBP1L, HPN, SERTAD3, MEDAG, PRKD1, MOBP, ERVFRD-1, AGBL2, UCK1, RIPK1, KIF21B, FXYD3, GRHL3, CLDN19, CIRBP, DNAJB8, DGKQ, MRPL9, MYCBPAP, CLIC5, LCAT, ATL3, TCEA1, EPPK1, RFT1, MSANTD4, ZNF630, GFI1B, MARCKSL1, ABHD14A, YTHDC1, SDSL, MNMIP1, ARL5A, C3orf18, SCCPDH, SLC25A12, GTF2H4, DOK3, CCDC62, ANKRD44, PIP4K2B, PRAP1, ADAM33, ADORA2B, C18orf21, PTGES, NME8, FAM3D, GPR152, ZNF511, BCO1, VTI1B, LAMTOR1, CDX1, EGLN2, CLU, RPS6KC1, ASPH, THAP11, COMMD5, BBS7, COLQ, SCP2, MYOM3, RGS22, PFN3, PHOX2A, TIFA, SUCLG2, ZC3HAV1L, CDH24, DNAI1, NOX5, BACC1, DRC11, CUEDC2, MAMDC4, SLC41A3, GDF9, GZF1, HSPA4L, SLC17A9, ENOSF1, SLC29A3, NAIF1, TNK1, FLII, UNKL, RNF8, CRIP1, CAPG, CFTR, CMPK1, TFRC, MOCS1, SPMIP6, FSTL1, GPR180, PSMD5, KCNA7, HOXB2, ROM1, MYL12A, NLRP1, MARVELD2, MESP1, VAMP3, GAS2L3, GORASP2, GPR21, KRTCAP3, TTC33, HILPDA, IL6, DYDC2, CRTAM, HMOX1, ADPRHL1, PHF19, HYAL2, RARRES2, ACSS2, CCDC86, CARMIL3, RCN3, EFHC1, LZTS2, SLC47A1, MLST8, TPK1, PSORS1C1, GARNL3, GPR39, FOXI1, PICK1, MYL5, AURKC, QNG1, CPT2, MCL1, IL11RA, KALRN, CLN5, SH2D2A, AVPR2, GLRX, PDLIM4, SLC16A14, RPH3AL, MT1A, DHRS11, TEX30, EBPL, TLR5, WDR38, KLHL15, ARL10, NECAP2, ACTA2, TNNI2, RIPPLY3, KCNMB3, LRRC52, TCFL5, DENND2D, ZNF615, C3orf62, FHL3, SCGB1A1, GNGT2, DENR, TRIM69, DNM1L, ZFP3, AMBP, TNFRSF6B, RAMP2, SCT, QRFP, CX3CL1, ARTN, POLR3H, IFI27, TMEM178A, CASP8, AMH, SFN, PTGER1, LRRC14B, CLIP4, PRDX2, PHF14, ABHD1, NIBAN3, TRIM32, ITGA7, RECK, SPDYA, UQCC1, PKD2L2, AXDND1, AQP5, ATOH7, GPCPD1, RFFL, POMGNT1, SLC66A1, C1QTNF8, BLVRB, GBGT1, R3HCC1L, IRF7, PRSS27, ALOX12, KBTBD7, TACR2, CAD, CCDC42, OMP, GPR146, ABCB4, PRICKLE3, FBXO47, RAB17, B4GALT3, NEK3, PHAX, GPHA2, WIF1, C10orf95, FBXW5, TMEM14B, LAT, SNX2, GRTP1, FOSL1, MKNK1, BLTP3B, HYI, JOSD2, CARMIL2, PYGM, GJA5, GSAP, NKAPL, RFESD, DEPDC7, CTPS1, JAK1, OSBP2, SAMD10, DYNLT4, PON2, HDDC2, CATSPERE, DNMT3L, ISG20, ZNF267, WBP2NL, MAPK8IP1, SLC24A5, TRNT1, ETV7, ACSL5, PLEKHH1, VWC2, SDCBP2, EIF6, SDHAF3, E2F1, PELP1, CALY, SESN2, ARSA, ARHGAP27, IFITM1, PON3, RASIP1, RAB43, ECRG4, STING1, PNPO, GATA1, PAXX, ATG14, TPSG1, RNFT2, KL, MRPL38, SSX2IP, MSRB3, IQUB, ZNF488, PRKCG, VHL, FAIM, SH2B2, TICAM2, OCA2, IL32, GLUL, MORC2, VPS28, NDUFC2, GPM6B, PIH1D1, RBM15B, HSBP1, LAMTOR4, BAD, LPAR2, E2F6, NME2, OPN3, C8orf74, HEXIM1, RTKN, NIPSNAP1, KDM3B, PAFAH2, SNX3, CPM, TUBGCP5, FAM177B, MYMK, SRSF9, FIGNL2, MAB21L1, PCK2, PPP1R15B, CACNA2D2, UBALD2, SEPHS2, OXER1, REC8, CIBAR2, ZNF512B, SCN5A, NMUR1, SLC35D2, SPINT1, PTPN4, PTPRH, ZBTB12, EIF4EBP1, IVNS1ABP, GLDN, FBXO7, PPP1CA, B3GALNT1, SHOX, CFAP95, BCKDK, MESP2, OAS3, COX19, CHRNB4, SNORC, PRTFDC1, TRIM72, PHYH, CD300A, C3orf52, TGFB1, TRPC4AP, CRY2, AP3M2, CREBL2, FN3K, EGFLAM, HACD4, P2RY6, GNPDA1, MFAP2, PATJ, PGM1, LRRC24, DNASE2, VRK2, SNAP47, CCDC63, HSH2D, TSKS, TSPAN3, SLC25A34, SNAPC2, TMOD4, S100A14, ZNF200, ARSD, ZDHHC12, GPI, UPP1, LRRC75B, OAS2, IL34, NAT14, APOBEC3C, ADIRF, PPP4C, CD47, TIMM17A, STMN1, MRI1, OSCP1, ESRP2, DCAF12, SMPD1, TCP11L1, ABHD11, C10orf88, MARVELD1, ACP5, HPF1, STN1, SYT3, AQP6, GRHPR, MZF1, WFIKKN2, ING4, UBE2C, UBE2Q2, HMGA1, IMPACT, DYNLT1, ZNF620, ELANE, ZNF280D, STAT1, TUSC2, DEPP1, CRYGC, ABCA3, SFXN4, GRIK5, SUSD3, CSF3, EPOR, SERPINB9, B9D2, FAM124B, SCAMP2, RTCB, GLIS2, NEDD1, RAB36, IL12A, C4orf36, PEX11G, COMT, SMU1, NFU1, TYR, YJU2B, UTS2B, NTF3, MYBPHL, CADM4, MSANTD1, NUDT10, PIGH, MFF, WFIKKN1, GNMT, MIEN1, GPR88, ZNF18, CST11, TSPAN1, RPL22L1, PID1, ZNF875, TMEM219, NR2C2AP, PTGDS, SLC35B3, GDPD3, HENMT1, IL1R2, S100B, DPM2, BHLHA15, IL21R, SMYD5, LYSMD4, PNKP, FTL, ENTPD2, GGT7, PHYKPL, CLTCL1, SRSF12, ODAD2, TFPI2, GUSB, LCN8, FES, PGAM1, CETP, TMEM244, TPPP3, SYCP3, GGT6, ODAD1, LRTOMT, IFNAR2, SNRPC, TNFRSF18, SH3GLB1, ARPC2, HLA-DMA, THEMIS2, ALAS1, MOXD1, GUCY1B1, NUP188, CCN5, BST1, TM4SF1, RAB21, GLS2, PRPH, MKKS, MEST, PNPLA4, CRYGN, EFHB, AKAP19, CBARP, GPR19, ADCY3, C9orf152, IL5RA, TP63, FBXL22, UAP1L1, CASQ2, ZC2HC1C, NXPE3, PSMD2, RPL6, CHCT1, NT5C, SEC61A2, STUB1, KCTD17, IL11, SACK1H, CD302, IL36R, CLXN, SLC27A3, PTTG2, SGPP2, PCGF1, ZNF484, MPDU1, ZMYND15, C10orf71, CDCP2, PAPOLB, AIFM2, KIF3C, HOXA6, MAPK13, SLC17A7, OR6V1, KCNE3, ZNF653, SP8, SNAI1, NARS1, FAAP24, IDH3B, CUTA, MDM4, SLC19A1, SLC2A9, MGARP, PDCD4, VWCE, C1QTNF9, PFKFB2, SLC35B1, FAM76A, GCH1, PTPRCAP, GPT, PPM1G, RPP40, TLE6, ASPDH, KLHL40, MX1, RHOH, GTF2B, GABBR1, NRGN, PPP1R14A, RNPEP, BST2, GDF6, CFAP45, TRIM7, ANKS6, SPAG4, MPI, DAD1, HEYL, OCEL1, PRELID3B, AP1S3, AANAT, SLC22A11, MLX, PRF1, EML5, ARPC3, PTCH2, C2orf42, MICAL1, CD274, HNRNPA0, ARNT, AGO1, PTMA, HLTF, S100A3, DNA2, PTPN3, RAD9B, HOMER3, TBC1D13, RFC1, CPOX, RAB11FIP2, FBXO44, FFAR2, CUL7, TNFRSF9, COLGALT2, MICA, MAP1LC3A, RETREG1, NADK2, DELE1, LYPD3

Column: 13059_2015_605_MOESM1_ESM.xlsx-5-hmC_Narrow-Broad_summary-Unnamed_4
Genes (148): FAM219A, FAM131B, AMPD3, TRIM6-TRIM34, RAD51C, DLK2, INCA1, B4GALT2, PPM1G, KLHL10, NUMA1, BAGE, HMCES, PRELID2, ADAMTS4, MICOS13, MIEF2, PLPP2, ANKRD13C, SERPING1, ASTN2, SPTBN4, SYNGAP1, ARL4A, FBXO2, HEMK1, FAIM, CASP7, PIDD1, TAS1R1, NUP62, CCN6, STAG3, C8G, GPR137, UPP1, AKR7A2, CNTNAP1, FXYD1, MPIG6B, MB, PSMA1, ZMYND12, KLHL17, TXNRD2, ALDOA, GNG3, ABI3, ARPC2, LTB4R, RUNDC1, ASPHD1, DRC9, SERINC4, TRIM7, UPF2, C19orf47, CCDC87, CCNDBP1, TJP2, S100A13, VPS29, PLEKHA3, PRPF6, EML3, ARTN, MADD, CEP89, CCDC122, SYPL1, TRIM14, SIAE, PARP9, LAT, IL21R, STRN4, SDF4, UBE2L6, NISCH, AURKC, CBLN3, ZNF200, GTF2A1, SMC1B, DHRSX, NPRL2, DXO, LYNX1, SLC25A25, CHDH, NDUFA13, LRRC56, HYAL2, GDNF, RAE1, DYDC1, DOLK, SPESP1, STMN1, CCNE1, SNRPA, HSPB9, KRT18, GOLGA7, IRF7, ALDH16A1, SMPD4, LAMB3, NME2, JMJD4, RASSF1, MANEAL, UQCRQ, HCST, GARIN5A, TUG1, DALRD3, CXCL16, DMGDH, ISLR, SGCE, TUBGCP2, ASTE1, ZNF32, GLUL, RTKN, ZNF570, RAB27A, HSF2BP, ZNF565, BEX3, SPRING1, MFAP2, HMOX2, CHRD, FBXO7, INHA, ABHD14B, ASCC1, ACSL5, P2RY2, EIF4E3, SLC43A3, USP1, HSPB2, SHE, ZNF580, LACTB2
